Paper: PMC11202029
Gene lists read by software from the paper's tables and supplementary files (Rummagene). Names were converted to human gene symbols, whatever the organism studied; row order is not kept.

Column: biomolecules-14-00689.nxml-Table_1-GPX_Type
Genes (8): GPX1, GPX2, GPX3, GPX4, GPX5, GPX6, GPX7, GPX8
